Paper: PMC6733901
Source: Rummagene, which extracts columns of genes from supplementary tables. Genes are given as human symbols even where the study used another organism, and not in the table's order.

Column: 41419_2019_Article_1883.nxml--Unnamed_0
Caption: stage of HCC, indicating that the NLRP3 inflammasome was involved in the progression of HCC5**1**  Expression of pyroptosis core proteins in cancer and their impacts on cancerNLRP3AIM2Caspase-1DFNA5/GSDMEGSDMBGSDMENLRP1GSDMAGSDMCGSDMDNLRC4GSDML
Genes (9): NLRP1 GSDME GSDMD GSDMA NLRP3 GSDMC NLRC4 AIM2 GSDMB
